Gene lists read by software from the paper's tables and supplementary files (Rummagene). Names were converted to human gene symbols, whatever the organism studied; row order is not kept.

Genes (1122): AADACL3, AADACL4, AADAT, ABHD18, ABHD3, ACAA2, ACADVL, ACAP1, ACSL1, ADAD1, ADAM28, ADAM29, ADAM7, ADAMDEC1, ADH1A, ADH1B, ADH4, ADH5, ADH6, ADH7, ADORA2B, ADPRM, ADRA1A, AFG2A, AFG3L2, AGA, AGBL4, AGMAT, AGPAT5, AHDC1, AIPL1, AKAP10, AKR7A2, AKR7A3, AKR7L, ALDH3A1, ALDH3A2, ALDH4A1, ALKBH5, ALOX12, ALOX12B, ALOX15, ALOX15B, ALOXE3, ALPK2, ALPL, ANGPT2, ANKFY1, ANKRD12, ANKRD29, ANKRD30B, ANKRD37, ANKRD50, ANKRD62, ANXA10, ANXA5, APCDD1, AQP4, ARFIP1, ARHGAP28, ARHGAP44, ARHGEF10, ARHGEF15, ARHGEF19, ARID1A, ARK2C, ARK2N, ARLN, ARRB2, ASAH1, ASAP3, ASB5, ASGR1, ASGR2, ASPA, ASXL3, ATP1B2, ATP2A3, ATP5F1A, ATP5IF1, ATP6V1B2, ATP8B1, ATP9B, ATPAF2, AUNIP, AURKB, B4GALT6, B9D1, BBS12, BBS7, BCL2, BCL6B, BIN3, BLK, BLTP1, BMP1, BMPR1B, BNIP3L, BORCS6, BRDT, BTBD8, C17orf107, C18orf21, C18orf32, C18orf54, C18orf63, C1QA, C1QB, C1QBP, C1QC, C1orf146, C4orf17, C4orf33, C4orf46, C8orf48, C8orf74, CABLES1, CABYR, CAMK2N1, CAMKK1, CAMTA2, CAPZB, CASP9, CATSPER4, CBLN2, CBR4, CCAR2, CCBE1, CCDC102B, CCDC110, CCDC144A, CCDC178, CCDC25, CCDC42, CCDC68, CCNA2, CCSER1, CD164L2, CD226, CD52, CD68, CDA, CDC42, CDC7, CDCA2, CDH19, CDH2, CDH20, CDH7, CDRT15L2, CELA2A, CELA2B, CELA3A, CELA3B, CELF4, CENPV, CEP192, CEP44, CEP76, CEP85, CFAP107, CFAP52, CFAP53, CFAP96, CFAP97, CHD3, CHMP7, CHRNA2, CHRNB1, CHRNE, CHST9, CIDEA, CLCN3, CLCNKA, CLCNKB, CLDN22, CLDN24, CLDN7, CLEC10A, CLGN, CLIC4, CLN8, CLU, CLUH, CNDP1, CNDP2, CNKSR1, CNOT7, CNR2, CNTROB, COPS3, COX10, CPE, CPLANE2, CPLX4, CROCC, CRYBG2, CSGALNACT1, CSMD1, CTAGE1, CTC1, CTDNEP1, CTDP1, CTIF, CTNS, CTRC, CTSB, CXCL16, CXXC1, CYB5A, CYB5D1, CYB5D2, CYP4V2, DAPP1, DCC, DCHS2, DCTD, DCTN6, DDI2, DDIT4L, DDX60, DDX60L, DEFA1, DEFA4, DEFA5, DEFA6, DEFB1, DEFB103A, DEFB103B, DEFB104A, DEFB104B, DEFB105A, DEFB105B, DEFB106A, DEFB106B, DEFB107A, DEFB107B, DEFB109B, DEFB134, DEFB135, DEFB136, DEFB4A, DERL2, DHDDS, DHRS3, DHRS7B, DHRS7C, DHX33, DIPK1C, DLC1, DLG4, DLGAP1, DLGAP2, DMTN, DNAH2, DNAH9, DNAJB14, DNAJB4, DNAJC16, DNAJC8, DOCK5, DOK2, DOK6, DPH1, DPH5, DPYD, DPYSL2, DRC3, DRG2, DSC1, DSC2, DSC3, DSEL, DSG1, DSG2, DSG3, DSG4, DTNA, DUSP4, DVL2, DYM, DYNAP, E2F2, ECE1, EFHD2, EFNB3, EGR3, EIF4A1, EIF4E, EIF4G3, EIF5A, ELAC1, ELAC2, ELF2, ELMOD2, ELOA, ELOA2, ELP2, ELP3, ELP5, EMC1, EMC6, EMCN, EMILIN2, ENO3, ENTPD4, EPB41, EPB41L3, EPG5, EPHA2, EPHA8, EPHB2, EPHX2, EPHX4, EPN2, ERI1, ERICH1, ESCO1, ESCO2, ETFDH, EVPLL, EXOSC9, EXTL1, EXTL2, EXTL3, EYA3, F11, FABP2, FAM110D, FAM131C, FAM13A, FAM149A, FAM167A, FAM43B, FAM76A, FAM86B1, FAM86B2, FAT1, FAT4, FBLIM1, FBXO15, FBXO16, FBXO39, FBXO42, FBXO8, FBXW10, FBXW7, FCN3, FDFT1, FECH, FGA, FGB, FGF11, FGF17, FGF2, FGF20, FGG, FGL1, FGR, FHAD1, FHDC1, FHIP2B, FHOD3, FLCN, FLII, FNIP2, FRRS1, FSTL5, FUBP1, FUCA1, FXR2, FZD3, GABARAP, GALE, GALNT1, GALNT7, GALNTL6, GALR1, GAREM1, GAS7, GASK1B, GATA4, GATA6, GFRA2, GGT6, GID4, GIPC2, GLMN, GLP2R, GLRA3, GLRB, GLTPD2, GMEB1, GNAL, GNRH1, GP1BA, GPATCH3, GPM6A, GPN2, GPR3, GPRIN3, GPS2, GRAP, GRAPL, GREB1L, GRHL3, GRIA2, GRID2, GRP, GSG1L2, GSR, GTF2E2, GUCY1A1, GUCY1B1, GUCY2D, H2AZ1, HAND2, HASPIN, HAUS1, HDHD2, HELT, HES7, HFM1, HIC1, HMBOX1, HMGB2, HMGCL, HMGN2, HNRNPCL1, HNRNPCL4, HNRNPR, HP1BP3, HPF1, HPGD, HR, HRH4, HS3ST3A1, HS3ST3B1, HSPA4L, HSPB7, HSPG2, HTR1D, HTR6, ID3, IER3IP1, IFFO2, IFI6, IFNLR1, IL15, IL2, IL21, IL22RA1, IMPA2, IMPACT, INCA1, INO80C, INPP4B, INTS10, INTS9, INTU, ITGAE, JADE1, KATNAL2, KAZN, KBTBD11, KCNAB3, KCNJ12, KCTD1, KCTD11, KCTD9, KDF1, KDM1A, KDM6B, KDSR, KIAA0753, KIAA1328, KIF13B, KIF17, KIF1C, KLHL14, KLHL2, KLKB1, KRABD2, KRT17, L3MBTL4, LACTBL1, LAMA1, LAMA3, LAMTOR3, LAPTM5, LARP1B, LDLRAD2, LDLRAD4, LDLRAP1, LEPROTL1, LGALS9B, LGALS9C, LGI3, LIN28A, LIPG, LLGL1, LMAN1, LONRF1, LOXHD1, LOXL2, LPIN2, LPL, LRAT, LRP2BP, LRRC30, LRRC38, LRRC75A, LUZP1, LYPLA2, LZTS1, MACO1, MAD2L1, MALT1, MAML3, MAN1C1, MAP2K3, MAP2K4, MAP3K6, MAP9, MAPK4, MAPK7, MAPRE2, MARCHF1, MATN1, MBD1, MBD2, MBOAT4, MBP, MC2R, MC4R, MC5R, MCPH1, ME2, MECR, MED11, MED18, MED31, MED9, MEP1B, METAP1, METTL14, METTL16, METTL4, MEX3C, MFAP2, MFAP3L, MFAP4, MFHAS1, MFSD6L, MFSD8, MGARP, MGAT4D, MGST2, MIB1, MICOS10, MICU3, MIEF2, MIGA1, MIMS1, MINK1, MIS12, MMRN1, MND1, MNT, MOCOS, MPDU1, MPPE1, MPRIP, MRO, MRTO4, MSMO1, MSR1, MSRA, MTCL1, MTFR1L, MTMR7, MTMR9, MTNR1A, MTTP, MTUS1, MUL1, MYBBP1A, MYH1, MYH10, MYH13, MYH2, MYH3, MYH8, MYL12A, MYL12B, MYO15A, MYO5B, MYOCD, MYOM1, MYOM2, MYOM3, MYOZ2, NAA15, NAA38, NAF1, NAPG, NARS1, NAT1, NAT2, NBPF3, NCBP3, NCMAP, NCOR1, NDC80, NDEL1, NDNF, NDST3, NDUFC1, NDUFV2, NECAP2, NEDD4L, NEFM, NEIL2, NEIL3, NEK1, NETO1, NEURL4, NEXN, NFATC1, NIPAL3, NKX2-6, NKX3-1, NLGN2, NLRP1, NOAZFP, NOCT, NOL4, NPC1, NPM2, NPY1R, NPY2R, NPY5R, NR0B2, NRG1, NT5M, NTN1, NUDC, NUDT6, NUGGC, NUP88, ODF4, ONECUT2, OPRD1, OR1A1, OR1A2, OR1D2, OR1E1, OR1E2, OR1G1, OR3A1, OR3A3, OSBPL1A, OTUD3, P2RX1, P2RX5, PAFAH1B1, PAFAH2, PALLD, PALMD, PAQR7, PBK, PCDH10, PCDH18, PCM1, PDE5A, PDGFC, PDGFRL, PDHA2, PDIK1L, PDLIM2, PDLIM3, PDPN, PEBP4, PELP1, PEMT, PER1, PFAS, PFN1, PGRMC2, PHACTR4, PHF23, PHLPP1, PHYHIP, PIAS2, PIEZO2, PIGL, PIGN, PIGV, PIK3C3, PIK3R5, PIMREG, PINK1, PITHD1, PITPNM3, PIWIL2, PLA2G2A, PLA2G2C, PLA2G2D, PLA2G2E, PLA2G2F, PLA2G5, PLD2, PLD6, PLEKHM2, PLK4, PLPPR4, PLPPR5, PLRG1, PLSCR3, PMAIP1, PMP22, PNOC, PNRC2, POLI, POLR2A, POLR3D, PPID, PPP1R3B, PPP1R8, PPP2CB, PPP3CC, PPP4R1, PRAMEF1, PRAMEF10, PRAMEF12, PRAMEF14, PRAMEF15, PRAMEF17, PRAMEF19, PRAMEF2, PRAMEF20, PRAMEF7, PRAMEF8, PRAMEF9, PRDM2, PRDM5, PRELID3A, PRPSAP2, PRSS12, PRSS55, PSD3, PSMA8, PSMB6, PSMG2, PSTPIP2, PTAFR, PTBP2, PTGR3, PTK2B, PTPN2, PTPRM, PTPRU, PUM1, PURG, QRFPR, R3HCC1, RAB12, RAB27B, RAB31, RAB33B, RAB42, RABEP1, RAI1, RALBP1, RANGRF, RAP1GAP, RAP1GAP2, RAP1GDS1, RAPGEF2, RASD1, RAX, RBBP8, RBM46, RBPMS, RCAN3, RCC1, RCVRN, REEP4, RELCH, RHCE, RHD, RHOBTB2, RIOK3, RIT2, RMC1, RNASEK, RNF112, RNF125, RNF138, RNF150, RNF152, RNF167, RNF175, RNF186, RNF222, RNF227, RNMT, ROCK1, RP1L1, RPA2, RPAIN, RPAP2, RPL11, RPL17-C18orf32, RPL26, RPRD1A, RPS6KA1, RSRP1, RTN4RL1, RTTN, RUNX3, RWDD3, RXFP1, S1PR1, SACK1G, SAP30, SARAF, SAT2, SCARA3, SCARA5, SCIMP, SCLT1, SCO1, SCOC, SCRG1, SDC3, SEC11C, SEC24D, SEH1L, SELENON, SENP3, SERPINB11, SERPINB12, SERPINB13, SERPINB2, SERPINB3, SERPINB4, SERPINB5, SERPINB7, SERPINB8, SESN2, SETBP1, SETD7, SFN, SFRP2, SFTPC, SGCZ, SGSM2, SH2D4A, SH2D5, SH3BGRL3, SH3RF1, SHBG, SHISA6, SHMT1, SHPK, SIGLEC15, SKA1, SKOR2, SLC13A5, SLC14A1, SLC14A2, SLC16A11, SLC16A13, SLC18A1, SLC25A11, SLC25A31, SLC25A34, SLC25A35, SLC25A37, SLC25A4, SLC25A52, SLC2A4, SLC30A2, SLC30A7, SLC35D4, SLC35G5, SLC39A14, SLC39A6, SLC47A1, SLC47A2, SLC52A1, SLC5A10, SLC66A1, SLC7A11, SLC7A2, SLC9A1, SMAD2, SMAD4, SMAD7, SMCHD1, SMCR8, SMG6, SMIM21, SMIM43, SMPDL3B, SMTNL2, SNCA, SNRPD1, SNX25, SNX7, SOCS6, SORBS2, SORBS3, SOX15, SOX7, SPAG11A, SPAG11B, SPAG7, SPATA21, SPATA22, SPATA4, SPCS3, SPDYE4, SPECC1, SPEM1, SPEM2, SPEN, SPIRE1, SPMIP2, SPNS2, SPNS3, SPOCK3, SPRY1, SRARP, SREBF1, SRR, SRRM1, SRSF10, SRSF4, SS18, ST8SIA3, ST8SIA5, STARD6, STC1, STMN1, STMN4, STPG1, STPG2, STX12, STX8, SYF2, SYNPO2, SYT4, SYTL1, SZRD1, TAF12, TAF4B, TAS1R2, TAX1BP3, TBC1D26, TBC1D28, TBC1D9, TCEA3, TCF4, TDO2, TEKT1, TEKT3, TENM3, TENT5B, TEX15, TGFBR3, TGIF1, THEMIS2, TIGD2, TIGD4, TIMM21, TKTL2, TLCD4, TLL1, TLR2, TLR3, TM4SF5, TMA16, TMCO4, TMEM102, TMEM107, TMEM11, TMEM131L, TMEM144, TMEM154, TMEM192, TMEM200C, TMEM220, TMEM222, TMEM256, TMEM50A, TMEM51, TMEM82, TMEM88, TMEM95, TMX3, TNFRSF10A, TNFRSF10B, TNFRSF10C, TNFRSF10D, TNFRSF11A, TNFSF13, TNIP3, TNK1, TNKS, TOM1L2, TOP3A, TP53, TPGS2, TRAM1L1, TRAPPC1, TRAPPC8, TRIM2, TRIM35, TRIM60, TRIM61, TRIM63, TRIML1, TRIML2, TRMT10A, TRNAU1AP, TRPC3, TRPV1, TRPV2, TRPV3, TSHZ1, TSPAN5, TSR1, TTC19, TTC39C, TTR, TUBB6, TUSC3, TVP23B, TVP23C, TWSG1, TXNDC17, TXNDC2, TXNL1, UBB, UBE2G1, UBR4, UBXN10, UBXN11, UBXN8, UCP1, UFSP2, ULK2, UNC5C, USP22, USP33, USP43, USP48, USP53, USP6, VAMP2, VAPA, VEGFC, VMO1, VPS13D, VPS37A, VPS4B, VWA5B1, WASF2, WDR17, WDR7, WDTC1, WNT4, WRAP53, WRN, WSCD1, WWC2, XAF1, XKR6, XKR8, XPO7, YBX2, YTHDF2, ZBTB14, ZBTB17, ZBTB4, ZBTB40, ZBTB7C, ZCCHC2, ZDHHC18, ZDHHC2, ZFP3, ZFP42, ZMYND15, ZNF18, ZNF232, ZNF236, ZNF24, ZNF286A, ZNF287, ZNF395, ZNF396, ZNF397, ZNF407, ZNF436, ZNF516, ZNF519, ZNF521, ZNF532, ZNF593, ZNF594, ZNF624, ZNF644, ZNF683, ZNF705B, ZNF705D, ZNF705G, ZSCAN30, ZSWIM7, ZZEF1, ZZZ3
Column: NIHMS51594-supplement-Supplementary_Tables_2__3___5.xls-Supplementary_Table_2-ensembl_gene_id
Caption: losses in CIN+ tumours and cell lines were highly concordant (p<0.001, Fisher’s exact test, **Supplementary Table 2**)

Genes (1090): AADACL3, AADACL4, AADAT, ABHD18, ABHD3, ACAA2, ACADVL, ACAP1, ACSL1, ADAD1, ADAM28, ADAM29, ADAM7, ADAMDEC1, ADH1A, ADH1B, ADH4, ADH5, ADH6, ADH7, ADORA2B, ADPRM, ADRA1A, AFG2A, AFG3L2, AGA, AGBL4, AGMAT, AGPAT5, AHDC1, AIPL1, AKAP10, AKR7A2, AKR7A3, ALDH3A1, ALDH3A2, ALDH4A1, ALKBH5, ALOX12, ALOX12B, ALOX15, ALOX15B, ALOXE3, ALPK2, ALPL, ANGPT2, ANKFY1, ANKRD12, ANKRD29, ANKRD30B, ANKRD37, ANKRD50, ANXA10, ANXA5, APCDD1, AQP4, ARFIP1, ARHGAP28, ARHGEF10, ARHGEF15, ARHGEF19, ARID1A, ARK2C, ARK2N, ARRB2, ASAH1, ASAP3, ASB5, ASGR1, ASGR2, ASIC5, ASPA, ASXL3, ATP1B2, ATP2A3, ATP5F1A, ATP5IF1, ATP6V1B2, ATP8B1, ATP9B, ATPAF2, AUNIP, AURKB, B4GALT6, B9D1, BACC1, BBS12, BBS7, BCL2, BCL6B, BIN3, BLK, BLTP1, BMP1, BMPR1B, BNIP3L, BORCS6, BRDT, BTBD8, C18orf21, C18orf32, C18orf54, C1QA, C1QB, C1QBP, C1QC, C1orf146, C4orf17, C4orf33, C8orf48, C8orf58, C8orf74, CABLES1, CABYR, CAMK2N1, CAMKK1, CAMTA2, CAPZB, CASP9, CATSPER4, CBLN2, CBR4, CCAR2, CCBE1, CCDC102B, CCDC110, CCDC144A, CCDC178, CCDC25, CCDC42, CCDC68, CCNA2, CD164L2, CD226, CD52, CD68, CDA, CDC7, CDCA2, CDH19, CDH2, CDH20, CDH7, CDRT15, CDRT15L2, CDRT4, CELA3A, CELA3B, CELF4, CENPV, CEP192, CEP44, CEP76, CEP85, CFAP107, CFAP52, CFAP53, CFAP97, CHD3, CHMP1B, CHMP7, CHRNA2, CHRNB1, CHRNE, CHST9, CIDEA, CLCN3, CLCNKA, CLCNKB, CLDN22, CLDN7, CLEC10A, CLGN, CLIC4, CLN8, CLU, CNDP1, CNDP2, CNKSR1, CNOT7, CNR2, CNTROB, COPS3, COX10, CPE, CPLANE2, CPLX4, CROCC, CRYBG2, CSGALNACT1, CSMD1, CTAGE1, CTC1, CTDNEP1, CTDP1, CTIF, CTNS, CTRC, CTSB, CTSO, CXCL16, CXXC1, CYB5A, CYB5D1, CYB5D2, CYP4V2, DAPP1, DCC, DCHS2, DCTD, DCTN6, DDI2, DDIT4L, DDOST, DDX60, DDX60L, DEFA1, DEFA3, DEFA4, DEFA5, DEFA6, DEFB1, DEFB103A, DEFB103B, DEFB104A, DEFB104B, DEFB105A, DEFB105B, DEFB106A, DEFB106B, DEFB107A, DEFB107B, DEFB130A, DERL2, DHDDS, DHFR, DHRS3, DHRS7B, DHRS7C, DHX33, DIPK1C, DLC1, DLG4, DLGAP1, DLGAP2, DMTN, DNAH2, DNAH9, DNAJB14, DNAJB4, DNAJC16, DNAJC8, DOCK5, DOK2, DOK6, DPH1, DPH5, DPYD, DPYSL2, DRC3, DRG2, DSC1, DSC2, DSC3, DSEL, DSG1, DSG2, DSG3, DSG4, DTNA, DUSP4, DVL2, DYM, DYNAP, E2F2, ECE1, EFHD2, EFNB3, EGR3, EIF4A1, EIF4E, EIF4G3, EIF5AL1, ELAC1, ELAC2, ELF2, ELMOD2, ELOA, ELOA2, ELP2, ELP3, ELP5, EMC1, EMC6, EMCN, EMILIN2, ENO3, ENTPD4, EPB41, EPB41L3, EPG5, EPHA2, EPHA8, EPHB2, EPHX2, EPHX4, EPN2, ERI1, ERICH1, ESCO1, ESCO2, ETFDH, EXOSC9, EXTL1, EXTL2, EXTL3, EYA3, F11, FABP2, FAM110D, FAM131C, FAM13A, FAM149A, FAM167A, FAM43B, FAM76A, FAM90A10, FAM90A8, FAT4, FBLIM1, FBXO15, FBXO16, FBXO39, FBXO42, FBXO8, FBXW10, FBXW7, FCN3, FDFT1, FECH, FGA, FGB, FGF11, FGF17, FGF2, FGF20, FGG, FGL1, FGR, FHAD1, FHDC1, FHIP2B, FHOD3, FLCN, FLII, FNIP2, FRRS1, FSTL5, FUBP1, FUCA1, FXR2, FZD3, GABARAP, GALE, GALNT1, GALNT7, GALR1, GAREM1, GAS7, GASK1B, GATA4, GATA6, GFRA2, GGT6, GID4, GIPC2, GLMN, GLP2R, GLRA3, GLRB, GLTPD2, GMEB1, GNAL, GNRH1, GP1BA, GPATCH3, GPM6A, GPN2, GPR3, GPRIN3, GPS2, GRAP, GREB1L, GRHL3, GRIA2, GRID2, GRP, GSR, GTF2E2, GUCY1A1, GUCY1B1, GUCY2D, H2AZ1, HAND2, HASPIN, HAUS1, HDHD2, HELT, HES7, HFM1, HIC1, HMBOX1, HMGB2, HMGCL, HMGN2, HNRNPCL1, HNRNPR, HP1BP3, HPF1, HPGD, HR, HRH4, HS3ST3A1, HS3ST3B1, HSPA4L, HSPB7, HSPG2, HTR1D, HTR6, ID3, IER3IP1, IFI6, IFNLR1, IL15, IL2, IL21, IL22RA1, IMPA2, IMPACT, INO80C, INPP4B, INTS10, INTS9, INTU, ITGAE, JADE1, KATNAL2, KBTBD11, KCNAB3, KCNJ12, KCTD1, KCTD11, KCTD9, KDF1, KDM1A, KDM6B, KDSR, KIAA0753, KIAA1328, KIF13B, KIF17, KIF1C, KLHL14, KLHL2, KLKB1, KRABD2, L3MBTL4, LAMA1, LAMA3, LAMTOR3, LAPTM5, LARP1B, LDLRAD2, LDLRAD4, LDLRAP1, LEPROTL1, LGI3, LIN28A, LIPG, LLGL1, LMAN1, LONRF1, LOXHD1, LOXL2, LPIN2, LPL, LRAT, LRP2BP, LRRC30, LRRC38, LRRC75A, LUZP1, LYPLA2, LZTS1, MACO1, MAD2L1, MALT1, MAML3, MAN1C1, MAP2K3, MAP2K4, MAP3K6, MAP9, MAPK4, MAPK7, MAPRE2, MARCHF1, MATN1, MBD1, MBD2, MBOAT4, MBP, MC2R, MC4R, MC5R, MCPH1, ME2, MECR, MED11, MED18, MED31, MED9, MEP1B, METAP1, METTL16, METTL4, MEX3C, MFAP2, MFAP3L, MFAP4, MFHAS1, MFSD8, MGST2, MIB1, MICOS10, MICU3, MIEF2, MIGA1, MIMS1, MINK1, MIS12, MMRN1, MND1, MNT, MOCOS, MPDU1, MPPE1, MRO, MRTO4, MSMO1, MSR1, MSRA, MTCL1, MTFR1L, MTMR7, MTMR9, MTNR1A, MTTP, MTUS1, MUL1, MYBBP1A, MYH1, MYH10, MYH13, MYH2, MYH3, MYH4, MYH8, MYO15A, MYO5B, MYOCD, MYOM1, MYOM2, MYOM3, MYOZ2, NAA15, NAA38, NAF1, NAPG, NARS1, NAT1, NAT2, NBL1, NBPF3, NCBP3, NCMAP, NCOR1, NDC80, NDEL1, NDNF, NDST3, NDUFC1, NDUFV2, NECAP2, NEDD4L, NEFL, NEFM, NEIL2, NEIL3, NEK1, NETO1, NEXN, NFATC1, NIPAL3, NKX2-6, NKX3-1, NLGN2, NLRP1, NOAZFP, NOCT, NOL4, NPC1, NPM2, NPY1R, NPY2R, NPY5R, NR0B2, NRG1, NT5M, NTN1, NUDC, NUDT18, NUDT6, NUGGC, NUP88, ODF4, ONECUT2, OPRD1, OR1A1, OR1A2, OR1D2, OR1D4, OR1E1, OR1E2, OR1G1, OR3A1, OR3A2, OSBPL1A, OTUD3, P2RX1, P2RX5, PAFAH1B1, PAFAH2, PALLD, PALMD, PAQR7, PBK, PCDH10, PCDH18, PCM1, PDE5A, PDGFC, PDGFRL, PDHA2, PDIK1L, PDLIM2, PDLIM3, PDPN, PELP1, PEMT, PER1, PFAS, PFN1, PGRMC2, PHACTR4, PHF23, PHLPP1, PHYHIP, PIAS2, PIEZO2, PIGL, PIGN, PIGV, PIK3C3, PIK3R5, PIK3R6, PIMREG, PINK1, PITHD1, PITPNM3, PIWIL2, PLA2G2A, PLA2G2C, PLA2G2D, PLA2G2E, PLA2G2F, PLA2G5, PLD2, PLEKHM2, PLK4, PLRG1, PLSCR3, PMAIP1, PMP22, PNMA2, PNOC, PNRC2, POLI, POLR2A, POLR3D, PPID, PPP1R3B, PPP1R8, PPP2CB, PPP3CC, PPP4R1, PRAMEF1, PRAMEF10, PRAMEF11, PRAMEF12, PRAMEF13, PRAMEF14, PRAMEF17, PRAMEF18, PRAMEF19, PRAMEF2, PRAMEF20, PRAMEF4, PRAMEF5, PRAMEF6, PRAMEF7, PRAMEF8, PRAMEF9, PRDM2, PRDM5, PRELID3A, PRPSAP2, PRSS12, PSD3, PSMA8, PSMB6, PSMG2, PSTPIP2, PTAFR, PTBP2, PTGR3, PTK2B, PTPN2, PTPRM, PTPRU, PUM1, PURG, QRFPR, R3HCC1, RAB12, RAB27B, RAB31, RAB33B, RAB42, RABEP1, RAI1, RALBP1, RANGRF, RAP1GAP, RAP1GAP2, RAP1GDS1, RAPGEF2, RASD1, RAX, RBBP8, RBM46, RBPMS, RCAN3, RCVRN, REEP4, RELCH, RHCE, RHD, RHOBTB2, RIOK3, RIT2, RMC1, RNASEK, RNF112, RNF125, RNF138, RNF150, RNF152, RNF167, RNF175, RNF186, RNMT, ROCK1, RP1L1, RPA2, RPAIN, RPAP2, RPL11, RPL26, RPS6KA1, RSRP1, RTN4RL1, RTTN, RUNX3, RWDD3, RXFP1, S1PR1, SACK1G, SALL3, SAP30, SARAF, SAT2, SCARA3, SCARA5, SCIMP, SCLT1, SCO1, SCOC, SDC3, SEC11C, SEC24D, SEH1L, SELENON, SENP3, SERPINB10, SERPINB11, SERPINB12, SERPINB13, SERPINB2, SERPINB3, SERPINB4, SERPINB5, SERPINB7, SERPINB8, SESN2, SETBP1, SETD7, SFN, SFRP2, SFTPC, SGCZ, SGSM2, SH2D4A, SH2D5, SH3BGRL3, SH3RF1, SHBG, SHMT1, SHPK, SIGLEC15, SKA1, SLC13A5, SLC14A1, SLC14A2, SLC16A11, SLC16A13, SLC18A1, SLC25A11, SLC25A31, SLC25A34, SLC25A35, SLC25A37, SLC25A4, SLC25A52, SLC2A4, SLC30A2, SLC30A7, SLC35D4, SLC35G4, SLC39A14, SLC39A6, SLC47A1, SLC47A2, SLC52A1, SLC5A10, SLC66A1, SLC7A11, SLC7A2, SLC9A1, SMAD2, SMAD4, SMAD7, SMCHD1, SMCR8, SMG6, SMIM21, SMIM43, SMPDL3B, SMTNL2, SNCA, SNRPD1, SNX25, SNX7, SOCS6, SORBS2, SORBS3, SOX15, SOX7, SPAG11B, SPAG7, SPATA21, SPATA22, SPATA4, SPCS3, SPECC1, SPEM1, SPEM2, SPEN, SPIRE1, SPNS2, SPNS3, SPOCK3, SPRY1, SRARP, SREBF1, SRR, SRRM1, SRSF10, SRSF4, SS18, ST8SIA3, ST8SIA5, STARD6, STC1, STMN1, STMN4, STPG1, STPG2, STX12, STX8, SYF2, SYNPO2, SYT4, SYTL1, SZRD1, TAF12, TAF4B, TAS1R2, TAX1BP3, TBC1D26, TBC1D28, TBC1D9, TCEA3, TCF4, TDO2, TEKT1, TEKT3, TENT5B, TEX15, TGFBR3, TGIF1, THEMIS2, TIGD2, TIGD4, TIMM21, TKTL2, TLCD4, TLL1, TLR2, TLR3, TM4SF5, TMCO4, TMEM102, TMEM107, TMEM11, TMEM131L, TMEM144, TMEM154, TMEM192, TMEM200B, TMEM222, TMEM256, TMEM50A, TMEM51, TMEM82, TMEM88, TMEM95, TMX3, TNFRSF10A, TNFRSF10B, TNFRSF10C, TNFRSF10D, TNFRSF11A, TNFRSF13B, TNFSF13, TNIP3, TNK1, TNKS, TOM1L2, TOP3A, TP53, TPGS2, TRAM1L1, TRAPPC1, TRAPPC8, TRIM16, TRIM2, TRIM35, TRIM60, TRIM61, TRIM63, TRIM75, TRIML1, TRIML2, TRMT10A, TRMT9B, TRNAU1AP, TRPC3, TRPV1, TRPV2, TRPV3, TSHZ1, TSPAN5, TSR1, TTC19, TTC39C, TTR, TUBB6, TUSC3, TVP23B, TWSG1, TXNDC17, TXNDC2, TXNL1, UBB, UBE2G1, UBR4, UBXN10, UBXN11, UBXN8, UCP1, UFSP2, ULK2, UNC5C, USP17L2, USP22, USP33, USP43, USP48, USP53, USP6, VAMP2, VAPA, VEGFC, VMO1, VPS13D, VPS37A, VPS4B, WASF2, WDR17, WDR7, WDTC1, WNT4, WRAP53, WRN, WSCD1, WWC2, XAF1, XKR5, XKR6, XKR8, XPO7, YBX2, YTHDF2, ZBTB14, ZBTB17, ZBTB4, ZBTB40, ZBTB7C, ZCCHC2, ZDHHC18, ZDHHC2, ZFP3, ZFP42, ZMYND15, ZNF18, ZNF232, ZNF236, ZNF24, ZNF286A, ZNF287, ZNF395, ZNF396, ZNF397, ZNF407, ZNF436, ZNF516, ZNF519, ZNF521, ZNF532, ZNF593, ZNF594, ZNF624, ZNF644, ZNF683, ZNF705D, ZSCAN30, ZSWIM7, ZZEF1, ZZZ3
Column: NIHMS51594-supplement-Supplementary_Tables_2__3___5.xls-Supplementary_Table_2-hgnc_symbol
Caption: losses in CIN+ tumours and cell lines were highly concordant (p<0.001, Fisher’s exact test, **Supplementary Table 2**)

Genes (1082): AADACL3, AADACL4, AADAT, ABHD18, ABHD3, ACAA2, ACADVL, ACAP1, ACSL1, ADAD1, ADAM28, ADAM29, ADAM7, ADAMDEC1, ADH1B, ADH1C, ADH4, ADH5, ADH6, ADH7, ADORA2B, ADPRM, ADRA1A, AFG2A, AFG3L2, AGA, AGMAT, AGPAT5, AHDC1, AIPL1, AKAP10, AKR7A2, AKR7A3, ALDH3A1, ALDH3A2, ALDH4A1, ALKBH5, ALOX12, ALOX12B, ALOX15, ALOX15B, ALOXE3, ALPK2, ALPL, ANGPT2, ANKFY1, ANKRD12, ANKRD29, ANKRD30B, ANKRD37, ANKRD50, ANXA10, ANXA5, APCDD1, AQP4, ARFIP1, ARHGAP28, ARHGEF10, ARHGEF15, ARHGEF19, ARID1A, ARK2C, ARK2N, ARRB2, ASAH1, ASAP3, ASB5, ASGR1, ASGR2, ASIC5, ASPA, ASXL3, ATP1B2, ATP2A3, ATP5F1A, ATP5IF1, ATP6V1B2, ATP8B1, ATP9B, ATPAF2, AUNIP, AURKB, B4GALT6, B9D1, BACC1, BBS12, BBS7, BCL2, BCL6B, BIN3, BLK, BLTP1, BMP1, BMPR1B, BNIP3L, BORCS6, BRDT, BTBD8, C18orf21, C18orf32, C18orf54, C1QA, C1QB, C1QBP, C1QC, C1orf146, C4orf17, C4orf33, C8orf58, C8orf74, CABLES1, CABYR, CAMK2N1, CAMKK1, CAMTA2, CAPZB, CASP9, CATSPER4, CBLN2, CBR4, CCAR2, CCBE1, CCDC102B, CCDC110, CCDC144A, CCDC178, CCDC25, CCDC42, CCDC68, CCNA2, CD164L2, CD226, CD52, CD68, CDA, CDC42, CDC7, CDCA2, CDH19, CDH2, CDH20, CDH7, CDRT15, CDRT4, CELA2B, CELA3A, CELA3B, CELF4, CENPV, CEP192, CEP44, CEP76, CEP85, CFAP107, CFAP52, CFAP53, CFAP97, CHD3, CHMP7, CHRNA2, CHRNB1, CHRNE, CHST9, CIDEA, CLCN3, CLCNKA, CLCNKB, CLDN22, CLDN7, CLEC10A, CLGN, CLIC4, CLN8, CLU, CNDP1, CNDP2, CNKSR1, CNOT7, CNR2, CNTROB, COPS3, COX10, CPE, CPLANE2, CPLX4, CROCC, CRYBG2, CSGALNACT1, CSMD1, CTC1, CTDNEP1, CTDP1, CTIF, CTNS, CTRC, CTSB, CTSO, CXCL16, CXXC1, CYB5A, CYB5D1, CYB5D2, CYP4V2, DAPP1, DCC, DCHS2, DCTD, DCTN6, DDI2, DDIT4L, DDOST, DDX60, DDX60L, DEFA1, DEFA3, DEFA4, DEFA5, DEFA6, DEFB1, DEFB103A, DEFB103B, DEFB104A, DEFB104B, DEFB105A, DEFB105B, DEFB106A, DEFB106B, DEFB107A, DEFB107B, DEFB130A, DERL2, DHDDS, DHFR, DHRS3, DHRS7B, DHRS7C, DHX33, DIPK1C, DLC1, DLG4, DLGAP1, DLGAP2, DMTN, DNAH2, DNAH9, DNAJB14, DNAJB4, DNAJC16, DNAJC8, DOK2, DOK6, DPH1, DPH5, DPYD, DPYSL2, DRC3, DRG2, DSC1, DSC2, DSC3, DSEL, DSG1, DSG2, DSG3, DSG4, DTNA, DUSP4, DVL2, DYM, DYNAP, E2F2, ECE1, EFHD2, EFNB3, EGR3, EIF4A1, EIF4E, EIF4G3, EIF5A, ELAC1, ELAC2, ELF2, ELMOD2, ELOA, ELOA2, ELP2, ELP3, ELP5, EMC1, EMC6, EMCN, EMILIN2, ENO3, ENTPD4, EPB41, EPB41L3, EPG5, EPHA2, EPHA8, EPHB2, EPHX2, EPHX4, EPN2, ERI1, ERICH1, ESCO1, ESCO2, ETFDH, EXOSC9, EXTL1, EXTL2, EXTL3, EYA3, F11, FABP2, FAM110D, FAM131C, FAM13A, FAM149A, FAM167A, FAM43B, FAM76A, FAM90A22, FAM90A7, FAT4, FBLIM1, FBXO15, FBXO16, FBXO39, FBXO42, FBXO8, FBXW10, FBXW7, FCN3, FDFT1, FECH, FGA, FGB, FGF11, FGF17, FGF2, FGF20, FGG, FGL1, FGR, FHAD1, FHDC1, FHIP2B, FHOD3, FLCN, FLII, FNIP2, FRRS1, FSTL5, FUBP1, FUCA1, FXR2, FZD3, GABARAP, GALE, GALNT1, GALNT7, GALR1, GAREM1, GAS7, GASK1B, GATA4, GATA6, GFRA2, GGT6, GID4, GIPC2, GLMN, GLP2R, GLRA3, GLRB, GLTPD2, GMEB1, GNAL, GNRH1, GP1BA, GPATCH3, GPM6A, GPN2, GPR3, GPRIN3, GPS2, GRAP, GREB1L, GRHL3, GRIA2, GRID2, GRP, GSR, GTF2E2, GUCY1A1, GUCY1B1, GUCY2D, H2AZ1, HAND2, HASPIN, HAUS1, HDHD2, HELT, HES7, HFM1, HIC1, HMBOX1, HMGB2, HMGCL, HMGN2, HNRNPCL1, HNRNPR, HP1BP3, HPF1, HPGD, HR, HRH4, HS3ST3A1, HS3ST3B1, HSPA4L, HSPB7, HSPG2, HTR1D, HTR6, ID3, IER3IP1, IFI6, IFNLR1, IL15, IL2, IL21, IL22RA1, IMPA2, IMPACT, INO80C, INPP4B, INTS10, INTS9, INTU, ITGAE, JADE1, KATNAL2, KBTBD11, KCNAB3, KCNJ12, KCTD1, KCTD11, KCTD9, KDF1, KDM1A, KDM6B, KDSR, KIAA0753, KIAA1328, KIF13B, KIF17, KIF1C, KLHL14, KLHL2, KLKB1, KRABD2, L3MBTL4, LAMA1, LAMA3, LAMTOR3, LAPTM5, LARP1B, LDLRAD2, LDLRAD4, LDLRAP1, LEPROTL1, LGI3, LIN28A, LIPG, LLGL1, LMAN1, LONRF1, LOXHD1, LOXL2, LPIN2, LPL, LRAT, LRP2BP, LRRC30, LRRC38, LRRC75A, LUZP1, LYPLA2, LZTS1, MACO1, MAD2L1, MALT1, MAML3, MAN1C1, MAP2K3, MAP2K4, MAP3K6, MAP9, MAPK4, MAPK7, MAPRE2, MARCHF1, MATN1, MBD1, MBD2, MBOAT4, MBP, MC2R, MC4R, MC5R, MCPH1, ME2, MECR, MED11, MED18, MED31, MED9, MEP1B, METAP1, METTL16, METTL4, MEX3C, MFAP2, MFAP3L, MFAP4, MFHAS1, MFSD8, MGST2, MIB1, MICOS10, MICU3, MIEF2, MIGA1, MIMS1, MINK1, MIS12, MMRN1, MND1, MNT, MOCOS, MPDU1, MPPE1, MRO, MRTO4, MSMO1, MSR1, MSRA, MTCL1, MTFR1L, MTMR7, MTMR9, MTNR1A, MTTP, MTUS1, MUL1, MYBBP1A, MYH1, MYH10, MYH13, MYH2, MYH3, MYH4, MYH8, MYO15A, MYO5B, MYOCD, MYOM1, MYOM2, MYOM3, MYOZ2, NAA15, NAA38, NAF1, NAPG, NARS1, NAT1, NAT2, NBL1, NBPF3, NCBP3, NCMAP, NCOR1, NDC80, NDEL1, NDNF, NDST3, NDUFC1, NDUFV2, NECAP2, NEDD4L, NEFL, NEFM, NEIL2, NEIL3, NEK1, NETO1, NEXN, NFATC1, NIPAL3, NKX2-6, NKX3-1, NLGN2, NLRP1, NOAZFP, NOCT, NOL4, NPC1, NPM2, NPY1R, NPY2R, NPY5R, NR0B2, NRG1, NT5M, NTN1, NUDC, NUDT18, NUDT6, NUGGC, NUP88, ODF4, ONECUT2, OPRD1, OR1A1, OR1A2, OR1D2, OR1D4, OR1E1, OR1E2, OR1G1, OR3A1, OR3A3, OSBPL1A, OTUD3, OVCA2, P2RX1, P2RX5, PAFAH1B1, PAFAH2, PALLD, PALMD, PAQR7, PBK, PCDH10, PCDH18, PCM1, PDE5A, PDGFC, PDGFRL, PDHA2, PDIK1L, PDLIM2, PDLIM3, PDPN, PEMT, PER1, PFAS, PFN1, PGRMC2, PHACTR4, PHF23, PHLPP1, PHYHIP, PIAS2, PIEZO2, PIGL, PIGN, PIGV, PIK3C3, PIK3R5, PIK3R6, PIMREG, PINK1, PITHD1, PITPNM3, PIWIL2, PLA2G2A, PLA2G2C, PLA2G2D, PLA2G2E, PLA2G2F, PLA2G5, PLD2, PLEKHM2, PLK4, PLRG1, PLSCR3, PMAIP1, PMP22, PNMA2, PNOC, PNRC2, POLI, POLR2A, POLR3D, PPID, PPP1R3B, PPP1R8, PPP2CB, PPP2R2A, PPP3CC, PPP4R1, PRAMEF1, PRAMEF10, PRAMEF12, PRAMEF13, PRAMEF14, PRAMEF15, PRAMEF17, PRAMEF18, PRAMEF19, PRAMEF2, PRAMEF20, PRAMEF4, PRAMEF5, PRAMEF6, PRAMEF7, PRAMEF8, PRAMEF9, PRDM2, PRDM5, PRELID3A, PRPSAP2, PRSS12, PRSS55, PSD3, PSMA8, PSMB6, PSMG2, PSTPIP2, PTAFR, PTBP2, PTGR3, PTK2B, PTPN2, PTPRM, PTPRU, PUM1, PURG, QRFPR, R3HCC1, RAB12, RAB27B, RAB31, RAB33B, RAB42, RABEP1, RAI1, RALBP1, RANGRF, RAP1GAP, RAP1GAP2, RAP1GDS1, RAPGEF2, RASD1, RAX, RBBP8, RBM46, RBPMS, RCAN3, RCC1, RCVRN, REEP4, RELCH, RHCE, RHD, RHOBTB2, RIOK3, RIT2, RMC1, RNASEK, RNF112, RNF125, RNF138, RNF150, RNF152, RNF167, RNF175, RNF186, RNMT, ROCK1, RP1L1, RPA2, RPAIN, RPAP2, RPL11, RPL26, RPS6KA1, RSRP1, RTN4RL1, RTTN, RUNX3, RWDD3, RXFP1, SACK1G, SALL3, SAP30, SARAF, SAT2, SCARA3, SCARA5, SCIMP, SCLT1, SCO1, SCOC, SDC3, SEC11C, SEC24D, SEH1L, SELENON, SENP3, SERPINB10, SERPINB12, SERPINB13, SERPINB2, SERPINB3, SERPINB4, SERPINB5, SERPINB7, SERPINB8, SESN2, SETBP1, SETD7, SFN, SFRP2, SFTPC, SGCZ, SH2D4A, SH2D5, SH3BGRL3, SH3RF1, SHBG, SHMT1, SHPK, SIGLEC15, SKA1, SLC13A5, SLC14A1, SLC14A2, SLC16A11, SLC16A13, SLC18A1, SLC25A11, SLC25A31, SLC25A34, SLC25A35, SLC25A37, SLC25A4, SLC25A52, SLC2A4, SLC30A2, SLC30A7, SLC35D4, SLC35G5, SLC39A14, SLC39A6, SLC47A1, SLC47A2, SLC52A1, SLC5A10, SLC66A1, SLC7A11, SLC7A2, SLC9A1, SMAD2, SMAD4, SMAD7, SMCHD1, SMCR8, SMG6, SMIM21, SMIM43, SMPDL3B, SMTNL2, SNCA, SNRPD1, SNX25, SNX7, SOCS6, SORBS2, SORBS3, SOX15, SOX7, SPAG11B, SPAG7, SPATA21, SPATA22, SPATA4, SPCS3, SPECC1, SPEM1, SPEM2, SPEN, SPIRE1, SPNS2, SPNS3, SPOCK3, SPRY1, SRARP, SREBF1, SRR, SRRM1, SRSF10, SRSF4, SS18, ST8SIA3, ST8SIA5, STARD6, STC1, STMN1, STMN4, STPG1, STPG2, STX12, STX8, SYF2, SYNPO2, SYT4, SYTL1, SZRD1, TAF12, TAF4B, TAS1R2, TAX1BP3, TBC1D26, TBC1D28, TBC1D9, TCEA3, TCF4, TDO2, TEKT1, TEKT3, TENT5B, TEX15, TGFBR3, THEMIS2, TIGD2, TIGD4, TIMM21, TKTL2, TLCD4, TLL1, TLR2, TLR3, TM4SF5, TMCO4, TMEM102, TMEM107, TMEM11, TMEM131L, TMEM144, TMEM154, TMEM192, TMEM200B, TMEM222, TMEM256, TMEM50A, TMEM51, TMEM82, TMEM88, TMEM95, TMX3, TNFRSF10A, TNFRSF10B, TNFRSF10C, TNFRSF10D, TNFRSF11A, TNFRSF13B, TNFSF13, TNIP3, TNK1, TNKS, TOM1L2, TOP3A, TP53, TPGS2, TRAM1L1, TRAPPC1, TRAPPC8, TRIM2, TRIM35, TRIM60, TRIM61, TRIM63, TRIM75, TRIML1, TRIML2, TRMT10A, TRMT9B, TRNAU1AP, TRPC3, TRPV1, TRPV2, TRPV3, TSHZ1, TSPAN5, TSR1, TTC19, TTC39C, TTR, TUBB6, TUSC3, TVP23B, TWSG1, TXNDC17, TXNDC2, TXNL1, UBB, UBE2G1, UBR4, UBXN10, UBXN11, UBXN8, UCP1, UFSP2, ULK2, UNC5C, USP17L2, USP22, USP33, USP43, USP48, USP53, USP6, VAMP2, VAPA, VEGFC, VMO1, VPS13D, VPS37A, VPS4B, WASF2, WDR17, WDR7, WDTC1, WNT4, WRAP53, WRN, WSCD1, WWC2, XAF1, XKR6, XKR8, XPO7, YBX2, YTHDF2, ZBTB14, ZBTB17, ZBTB4, ZBTB40, ZBTB7C, ZCCHC2, ZDHHC18, ZDHHC2, ZFP3, ZFP42, ZMYND15, ZNF18, ZNF232, ZNF236, ZNF24, ZNF286A, ZNF287, ZNF395, ZNF396, ZNF397, ZNF407, ZNF436, ZNF516, ZNF519, ZNF521, ZNF532, ZNF593, ZNF594, ZNF624, ZNF644, ZNF683, ZSCAN30, ZSWIM7, ZZEF1, ZZZ3
Column: NIHMS51594-supplement-Supplementary_Tables_2__3___5.xls-Supplementary_Table_2-external_gene_id
Caption: losses in CIN+ tumours and cell lines were highly concordant (p<0.001, Fisher’s exact test, **Supplementary Table 2**)

Genes (84): ADNP2, ALPK2, ATP8B1, ATP9B, BCL2, C18orf54, C18orf63, CBLN2, CCBE1, CCDC102B, CCDC68, CD226, CDH19, CDH20, CDH7, CNDP1, CNDP2, CPLX4, CTDP1, CYB5A, DCC, DIPK1C, DOK6, DSEL, DYNAP, FBXO15, FECH, GALR1, GRP, KCNG2, KDSR, LMAN1, MALT1, MBD2, MBP, MC4R, MEX3C, NARS1, NEDD4L, NETO1, NFATC1, ONECUT2, PARD6G, PHLPP1, PIGN, PMAIP1, POLI, PTGR3, RAB27B, RAX, RBFA, RELCH, RNF152, RTTN, SEC11C, SERPINB11, SERPINB12, SERPINB13, SERPINB2, SERPINB3, SERPINB4, SERPINB5, SERPINB7, SERPINB8, SLC66A2, SMAD4, SMIM21, SOCS6, ST8SIA3, STARD6, TCF4, TIMM21, TMX3, TNFRSF11A, TSHZ1, TXNL1, TXNL4A, VPS4B, WDR7, ZCCHC2, ZNF236, ZNF407, ZNF516, ZNF532
Column: NIHMS51594-supplement-Supplementary_Tables_2__3___5.xls-Supplementary_Table_3-ensembl_gene_id
Caption: losses in CIN+ tumours and cell lines were highly concordant (p<0.001, Fisher’s exact test, **Supplementary Table 2**)

Genes (85): ADNP2, ALPK2, ATP8B1, ATP9B, BCL2, C18orf54, CBLN2, CCBE1, CCDC102B, CCDC68, CD226, CDH19, CDH20, CDH7, CNDP1, CNDP2, CPLX4, CTDP1, CYB5A, DCC, DIPK1C, DOK6, DSEL, DYNAP, FBXO15, FECH, GALR1, GRP, KCNG2, KDSR, LMAN1, MALT1, MBD2, MBP, MC4R, MEX3C, NARS1, NEDD4L, NETO1, NFATC1, ONECUT2, PARD6G, PHLPP1, PIGN, PMAIP1, POLI, PTGR3, RAB27B, RAX, RBFA, RELCH, RNF152, RTTN, SALL3, SEC11C, SERPINB10, SERPINB11, SERPINB12, SERPINB13, SERPINB2, SERPINB3, SERPINB4, SERPINB5, SERPINB7, SERPINB8, SLC66A2, SMAD4, SMIM21, SOCS6, ST8SIA3, STARD6, TCF4, TIMM21, TMX3, TNFRSF11A, TSHZ1, TXNL1, TXNL4A, VPS4B, WDR7, ZCCHC2, ZNF236, ZNF407, ZNF516, ZNF532
Column: NIHMS51594-supplement-Supplementary_Tables_2__3___5.xls-Supplementary_Table_3-hgnc_symbol
Caption: losses in CIN+ tumours and cell lines were highly concordant (p<0.001, Fisher’s exact test, **Supplementary Table 2**)

Genes (84): ADNP2, ALPK2, ATP8B1, ATP9B, BCL2, C18orf54, CBLN2, CCBE1, CCDC102B, CCDC68, CD226, CDH19, CDH20, CDH7, CNDP1, CNDP2, CPLX4, CTDP1, CYB5A, DCC, DIPK1C, DOK6, DSEL, DYNAP, FBXO15, FECH, GALR1, GRP, KCNG2, KDSR, LMAN1, MALT1, MBD2, MBP, MC4R, MEX3C, NARS1, NEDD4L, NETO1, NFATC1, ONECUT2, PARD6G, PHLPP1, PIGN, PMAIP1, POLI, PTGR3, RAB27B, RAX, RBFA, RELCH, RNF152, RTTN, SALL3, SEC11C, SERPINB10, SERPINB12, SERPINB13, SERPINB2, SERPINB3, SERPINB4, SERPINB5, SERPINB7, SERPINB8, SLC66A2, SMAD4, SMIM21, SOCS6, ST8SIA3, STARD6, TCF4, TIMM21, TMX3, TNFRSF11A, TSHZ1, TXNL1, TXNL4A, VPS4B, WDR7, ZCCHC2, ZNF236, ZNF407, ZNF516, ZNF532
Column: NIHMS51594-supplement-Supplementary_Tables_2__3___5.xls-Supplementary_Table_3-external_gene_id
Caption: losses in CIN+ tumours and cell lines were highly concordant (p<0.001, Fisher’s exact test, **Supplementary Table 2**)

Genes (75): ADNP2, ALPK2, ATP8B1, ATP9B, BCL2, C18orf54, CBLN2, CCBE1, CCDC102B, CCDC68, CD226, CDH19, CDH20, CDH7, CNDP1, CNDP2, CTDP1, CYB5A, DCC, DIPK1C, DOK6, FBXO15, FECH, GALR1, GRP, KCNG2, LMAN1, MALT1, MBD2, MBP, MC4R, MEX3C, NARS1, NEDD4L, NETO1, NFATC1, ONECUT2, PARD6G, PHLPP1, PIGN, PMAIP1, POLI, PTGR3, RAB27B, RAX, RBFA, RELCH, RNF152, RTTN, SERPINB10, SERPINB13, SERPINB2, SERPINB3, SERPINB4, SERPINB5, SERPINB7, SERPINB8, SLC66A2, SMAD4, SOCS6, ST8SIA3, STARD6, TCF4, TIMM21, TNFRSF11A, TSHZ1, TXNL1, TXNL4A, VPS4B, WDR7, ZCCHC2, ZNF236, ZNF407, ZNF516, ZNF532
Column: NIHMS51594-supplement-Supplementary_Tables_2__3___5.xls-Supplementary_Table_5-Unnamed_0
Caption: losses in CIN+ tumours and cell lines were highly concordant (p<0.001, Fisher’s exact test, **Supplementary Table 2**)

Paper: PMC4636055
